Source: Rummagene, which extracts columns of genes from supplementary tables. Genes are given as human symbols even where the study used another organism, and not in the table's order.

Genes (5): MLH1, MSH2, PCNA, PMS1, TP53
Column: bcr950.nxml--Protein
Caption: patients with median age 52 years (range 25–80 years). Twelve patients had stage II, **1**  Peripheral blood mononuclear cells positive for each of the studied markers by immunocytochemistryPCNAhMLH1hPMS1hPMS2hMSH2TP53

Paper: PMC1064099
